Paper: PMC9629508 (part 2 of 2)
Source: Rummagene, which extracts columns of genes from supplementary tables. Genes are given as human symbols even where the study used another organism, and not in the table's order.

Column: Table_3.XLSX-YC-2020_vs_JXA1_38h-Gene_SYMBOL
Caption: trend at 38 hpi. Up-regulated DEGs accounted for a more significant proportion (Figure 2B; **Supplementary Table 3**)  Click here for additional data file
Genes (748): A2M, ABCA1, ABCD4, ABCG1, ABCG2, ACKR4, ACO1, ACOD1, ACSL1, ACSL3, ACSL4, ADAM10, ADAM28, ADAR, ADGRE1, ADM, AGTRAP, AKAP7, AKR1B1, AKTIP, ALDH1L2, ALDH9A1, AMZ2, ANGPTL4, ANKRD1, ANKRD22, ANKRD49, ANLN, ANXA1, ANXA6, ANXA8, AP1S3, APP, AREG, ARG1, ARHGAP15, ARL11, ARSG, ARX, ASAH1, ASAP3, ASF1B, ATF3, ATP1B1, ATP6V1G3, ATP8B4, AURKB, AVL9, AXL, B2M, B3GNT5, B4GALNT1, B4GALT1, BATF2, BAZ2A, BBX, BCL2A1, BIN1, BIRC5, BMF, BST2, BUB1B, C1GALT1, C1QA, C1QB, C1QC, C2, C5AR1, CALD1, CAMK2D, CASP1, CASP10, CASP14, CASP7, CAVIN1, CBLL1, CCDC180, CCL22, CCL3L1, CCL4, CCL8, CCN1, CCN2, CCNB1, CCNB2, CCND1, CCR1, CCR5, CCRL2, CD14, CD163, CD164, CD24, CD244, CD274, CD302, CD36, CD58, CD59, CD68, CD72, CD81, CD86, CDC45, CDCA2, CDH1, CDK1, CDNF, CDR2, CEBPB, CENPA, CENPE, CENPN, CENPU, CEP78, CEPT1, CFD, CGAS, CHD2, CHMP7, CHRNA9, CHSY1, CIMAP3, CISH, CKAP2, CKS2, CLASRP, CLEC2B, CLEC2D, CLEC4E, CLEC7A, CLSPN, CLU, CMPK2, CMTM6, CNDP2, CNN3, CNP, COL17A1, COPZ2, COX17, CPD, CPQ, CRYBG3, CTSC, CTSL, CTSV, CTTN, CTTNBP2NL, CXCL10, CXCL16, CYBA, CYBRD1, CYLD, CYP2S1, CYP7A1, CZIB, DAB2, DCSTAMP, DDX60, DECR1, DESI2, DHFR, DHRS11, DHRS9, DHX58, DIPK1A, DKKL1, DLGAP5, DNAI3, DNAJA4, DNAJB1, DRAM2, DSE, DSTN, DTX3, DTX3L, DUSP1, DUSP16, DUSP2, DUSP6, DUT, E2F1, E2F2, E2F8, EBPL, EDDM3B, EDN1, EEF1AKMT3, EGLN3, EGR1, EHD4, EIF2AK2, EIF5A2, ELOVL5, ENTPD1, ENTPD7, EPB41L2, EPSTI1, ERAP1, ERAP2, EREG, ETFRF1, ETS1, ETV7, EXTL3, EZH2, F3, FABP3, FABP4, FADS1, FADS3, FAM107B, FAM111A, FAM111B, FAM151B, FBP1, FBXO39, FCAR, FCGR1A, FCGR3A, FDCSP, FDFT1, FFAR2, FGL2, FJX1, FLNB, FN1, FOS, FOSB, FOXS1, FRAT1, FRAT2, FTH1, FUCA2, FUNDC1, FUT1, FYB1, G0S2, G6PC3, GABRP, GADD45A, GADD45B, GADD45G, GALM, GAPT, GBP1, GBP2, GFPT1, GGH, GGPS1, GHSR, GIMAP1, GIMAP4, GIMAP7, GIMAP8, GINM1, GINS4, GJA1, GLMP, GLRX, GM2A, GNB5, GNL2, GNS, GPNMB, GPR18, GPR34, GPR84, GSAP, GTF3C6, GTSE1, H1-0, H1-3, H1-4, H2AC20, H2BC21, HAVCR2, HBEGF, HCAR2, HEATR3, HERC5, HERC6, HES1, HES4, HEXB, HLA-DRA, HMGB2, HMMR, HNMT, HSD11B1L, HSP90AA1, HSPA6, HSPA8, HSPH1, IDO1, IFI44, IFI44L, IFIT1, IFIT2, IFIT5, IFITM1, IFITM3, IFNB1, IGSF6, IL13RA1, IL15RA, IL1RAP, IL2RG, IL7R, ILRUN, INPP1, IRAG2, IRF2, IRF7, ISG15, ISG20, ITGA2, ITGAL, ITGB8, ITPRIPL2, ITSN1, IVNS1ABP, JADE2, JAG1, JMJD4, KDM6A, KHNYN, KIF11, KIF15, KIF20A, KIF22, KIF23, KIF2C, KIF4A, KLF11, KLF9, KMO, KRT7, KRT8, KYNU, LAMC1, LAMC2, LAP3, LAPTM4A, LAPTM4B, LDLR, LGALS3BP, LGALS8, LGALS9, LIPG, LITAF, LMO2, LPCAT3, LRRC8D, LSR, LTA4H, LY75, LY86, LY9, MAFF, MAGED1, MAP3K8, MARCHF1, MARCKS, MAX, MCM2, MCM3, MCM4, MCM5, MCM6, MCM7, MCOLN3, MCU, MDK, MEF2C, MET, METTL1, MGAT4A, MGME1, MKI67, MMD, MMP14, MMP25, MNDA, MOB3A, MOV10, MRC1, MT-ATP6, MT-ATP8, MT-CO2, MT-CO3, MT-CYB, MT-ND3, MT-ND4, MT-ND4L, MT-ND5, MT-ND6, MT1A, MTFR2, MX1, MX2, MXD3, MYBL2, MYBPC3, MYC, MYL9, MYLIP, MYO6, NAGK, NAMPT, NAPEPLD, NBN, NCAPD2, NCAPH, NCKAP1, NCKAP1L, NCOA1, NDC80, NDUFAB1, NEIL3, NFIL3, NFKBIA, NFKBIB, NFKBIZ, NMI, NOCT, NOP53, NR4A1, NR4A3, NRIP1, NT5C3A, NT5DC1, NUF2, NUP210, NUPR1, NXPE3, OAS1, OAS2, OCSTAMP, ORAI2, OS9, P2RY11, P2RY14, P4HA2, PAPSS1, PAQR8, PARP12, PARP14, PARP3, PARP9, PARVB, PAWR, PBK, PCLAF, PDCD1LG2, PDE12, PDGFC, PDPN, PDZK1IP1, PEAK1, PECR, PER1, PGK1, PGM2, PHACTR1, PHLDA2, PHYH, PIK3IP1, PILRA, PIM1, PLA2G2D, PLAC8, PLCD1, PLD4, PLEKHA4, PLIN2, PLK2, PLPBP, PLS3, PLVAP, PLXNB2, PML, PNPT1, PON1, PPA1, PPARG, PPBP, PPP1R14A, PPP1R15A, PPT1, PRCP, PRDM1, PRDX5, PRIM1, PRKAG1, PRKAR2A, PRKX, PRPS2, PSMA2, PSMA6, PSMB8, PSMB9, PSME2, PSMF1, PTAFR, PTGES, PTGS2, PTPRCAP, PTPRJ, PTPRO, PTTG1, PXK, QSOX1, RAB27A, RACGAP1, RAI14, RAMP2, RASAL3, RETREG1, RGS1, RGS14, RHPN2, RILPL2, RLBP1, RNASE4, RNASEL, RND3, RNF114, RNF169, RNF39, RPL11, RPL13, RPL17-C18orf32, RPL30, RPL35, RPL37, RPL37A, RPL38, RPS11, RPS12, RPS19, RPS20, RPS21, RPS23, RPS27, RPS3A, RPS5, RPS7, RPS9, RRAS2, RRM2, RSAD2, RSRC2, RTP4, RUBCNL, S100A12, S100A4, S100A6, S100A8, S100A9, SAMD9, SAMHD1, SART1, SAT1, SCD, SCPEP1, SDC2, SDCBP, SDS, SELENOM, SELENOO, SELENOP, SEMA4A, SERPINB2, SERPINB9, SERPINE1, SERPINE2, SERPING1, SESN3, SETX, SFXN3, SGK1, SH2D1B, SH3BGRL, SH3KBP1, SHCBP1, SHISA5, SIGLEC1, SIGLEC14, SIGLEC5, SIK1, SIK3, SKA1, SLAMF6, SLAMF7, SLAMF8, SLC12A2, SLC18A1, SLC22A15, SLC25A25, SLC25A28, SLC29A1, SLC2A12, SLC2A3, SLC30A1, SLC30A4, SLC31A1, SLC35D1, SLC35F6, SLC38A1, SLC38A6, SLC46A1, SLC71A2, SLC8A1, SLCO2B1, SLFN11, SMC4, SNX10, SNX24, SNX25, SNX30, SNX6, SOAT1, SOCS1, SOD2, SORL1, SORT1, SP110, SPARC, SPART, SPP1, SPTBN1, SREBF1, SRGN, SRSF12, ST3GAL6, ST6GAL1, STAT1, STAT2, STING1, STIP1, STMN1, STXBP1, SULF1, SULF2, SYTL2, TAB2, TAGAP, TAGLN, TAP1, TAP2, TASL, TBC1D5, TCF19, TCIM, TCN1, TENT5A, TERF2IP, TES, TEX30, TFEC, TFIP11, TGFBI, THBS1, THY1, TIMP1, TIPARP, TK1, TKFC, TLL2, TLR2, TLR3, TLR8, TM4SF1, TMEM106A, TMEM131L, TMEM140, TMEM156, TMEM225B, TMEM92, TMOD3, TMSB15B, TNF, TNFAIP6, TNFSF13, TNFSF13B, TNIP3, TNNI2, TNS1, TOB1, TOP2A, TOPBP1, TPD52, TPM1, TPP1, TPX2, TRAF5, TRAFD1, TRAM2, TRANK1, TRAPPC5, TREML2, TREX1, TRIM22, TRIM26, TRIM38, TRIP13, TSPYL2, TTK, TUT7, TYRO3, UBC, UBE2C, UBE2L6, UBE2T, UCP3, UHRF1, UNC93B1, UPP1, USP18, USP25, VCPIP1, VDR, VEGFA, VMP1, VNN2, VPS54, VSIG4, VWA5A, WDFY1, WDR74, XCR1, XDH, YBX2, YTHDC1, ZBP1, ZBTB22, ZC3H12C, ZC3H12D, ZCCHC2, ZDHHC3, ZEB2, ZFYVE16, ZNF322, ZNF367, ZNF618, ZNFX1

Column: Table_3.XLSX-YC-2020_vs_NC_18h-Gene_SYMBOL
Caption: trend at 38 hpi. Up-regulated DEGs accounted for a more significant proportion (Figure 2B; **Supplementary Table 3**)  Click here for additional data file
Genes (54): ACOD1, ADM, ARRDC3, CCL3L1, CCL4, CHD2, CXCL2, DCUN1D3, DDIT4, DNAJB1, DNAJB4, DUSP1, DUSP16, EDN1, EGR1, FOS, FOSL2, HBEGF, HMGCR, HSPH1, IFIH1, IFNB1, IL1A, IL1B, JAG1, JUNB, LDLR, MAP3K8, MXD1, MYBPC3, NFIL3, NFKBIA, NFKBID, NFKBIZ, NR4A1, NR4A3, PDE4B, PIK3R1, PLK2, PPP1R15A, PRDM1, PTGS2, SGK1, SLAMF7, SLC16A6, SRSF12, STX11, TAGAP, TIPARP, TNF, TNFAIP3, VEGFA, ZC3H12A, ZC3H12C

Column: Table_3.XLSX-YC-2020_vs_NC_28h-Gene_SYMBOL
Caption: trend at 38 hpi. Up-regulated DEGs accounted for a more significant proportion (Figure 2B; **Supplementary Table 3**)  Click here for additional data file
Genes (608): ABCA1, ABCG2, ABL2, ACBD3, ACOD1, ACOT8, ADAR, ADM, AFF4, AGO2, AGTPBP1, AKAP13, AKIRIN2, AMD1, AMZ2, ANKRD17, ANKRD50, ARAP2, AREG, ARID1B, ARID4B, ARID5B, ARL5B, ARRDC3, ARRDC4, ASCC3, ATF1, ATF3, ATP5MF, ATP6V0E1, ATRAID, ATRN, AZI2, B2M, B3GNT5, B4GALT5, BAG3, BCL6, BCLAF1, BDH1, BDP1, BHLHE40, BHLHE41, BIRC2, BMF, BMS1, BRK1, BTG3, C1QA, C5AR1, C9orf152, CARD19, CARHSP1, CASS4, CCDC194, CCL2, CCL22, CCL3L1, CCL4, CCL5, CCL8, CCNG1, CCNT1, CD163, CD180, CD244, CD44, CD58, CD63, CD80, CD83, CDK20, CEBPD, CEBPZ, CEBPZOS, CEP57, CEP95, CHD1, CHD2, CHD7, CHD9, CHERP, CHORDC1, CHRNA9, CIMAP3, CKS2, CLASRP, CLEC4E, CLK3, CLK4, CMTR2, CNST, CNTRL, COX5B, COX6A1, CPPED1, CPSF6, CREB3L2, CREG1, CSF1, CSRNP1, CSTF3, CWC22, CXCL2, CXCL8, CXCR2, CYBA, CYBRD1, CYLD, CYP4F3, CYP4V2, CYP7A1, CYTH1, DBF4, DCUN1D3, DDIT4, DDRGK1, DDX17, DDX20, DDX56, DDX60, DECR2, DENND11, DHRS4, DHX36, DHX38, DHX58, DHX8, DKC1, DMXL2, DNAJA1, DNAJA4, DNAJB1, DNAJB4, DNAJC2, DOCK10, DPH1, DUSP1, DUSP16, DUSP2, DUSP5, DYRK1A, EDN1, EFNB2, EGR1, EHD1, EID1, EIF2AK2, EIF3A, EIF4EBP2, ELL, ENDOV, EOGT, EPC1, EPC2, EPSTI1, ERG28, ESF1, ETF1, ETS2, ETV3, EZH1, F3, FASN, FASTKD4, FBXO32, FBXO38, FCAR, FCER1G, FCN1, FCN2, FDFT1, FJX1, FKBP4, FLI1, FLT1, FMC1, FMNL3, FNDC3A, FOS, FOSB, FOSL2, FPGT, FRS2, FRYL, FXR1, FXYD4, G0S2, GADD45A, GADD45B, GADD45G, GAK, GIGYF2, GIMAP4, GLIPR1, GLIPR2, GMFG, GNA13, GNG10, GNG2, GNL2, GPBP1, GPR34, GPX1, GRAMD1A, GRHL3, GRIP2, GSKIP, GSTO1, GTF2F1, GUF1, H1-2, H1-4, HBEGF, HDAC4, HEATR3, HERC5, HES4, HHEX, HMGCR, HNMT, HNRNPU, HOOK2, HSP90AA1, HSP90AB1, HSPA4, HSPA6, HSPA8, HSPD1, HSPH1, HUWE1, IDO1, IER3, IFI30, IFIH1, IFIT1, IFIT5, IFNB1, IFRD1, IL1A, IL1B, IL27, IL7R, ILF3, ING3, INHBA, INSIG1, INTS6, IRAK1, IRF1, ISCA2, ITGA4, ITSN2, JAG1, JUNB, KAT14, KAT2B, KAT6A, KCTD11, KDM6A, KDM6B, KDM7A, KIN, KLF10, KLF4, KLF9, KLHL28, KLHL9, KMT2E, LCN2, LDLR, LNPEP, LTB4R, LY9, MACO1, MAFF, MAGT1, MAP3K4, MAP3K8, MAPKAPK2, MARCHF1, MARCKSL1, MARCO, MARK3, MCCC2, MCOLN3, MDN1, MED13, MED25, MEF2D, MICAL2, MICOS13, MORC3, MRPL34, MTF1, MX1, MX2, MXD1, MYBPC3, MYC, MYCBP2, MYH3, MYLIP, NAA25, NAAA, NDEL1, NDUFA2, NDUFB11, NDUFS5, NEMF, NFIL3, NFKB1, NFKB2, NFKBIA, NFKBIB, NFKBID, NFKBIZ, NIBAN2, NINJ1, NOCT, NOD2, NOLC1, NOP2, NOP58, NR4A1, NR4A2, NR4A3, NSRP1, NT5C2, NUDC, NUP98, NVL, ODC1, OSER1, OSM, OTULINL, P2RX7, P2RY1, P2RY11, PAMR1, PAQR8, PARP14, PARP2, PCF11, PCMTD1, PDE4B, PDHB, PDHX, PELI1, PER1, PFDN1, PGK1, PHACTR1, PHF20, PHF20L1, PIK3R1, PIM3, PKN2, PLEKHA4, PLEKHO1, PLK2, PLK3, PLXNA2, PMAIP1, PNP, PNPT1, POGZ, POLR2A, PPAN, PPARG, PPID, PPIF, PPM1D, PPP1R10, PPP1R12A, PPP1R15A, PPT1, PRAM1, PRDM1, PRKRIP1, PRPF3, PRR14, PTBP2, PTGER4, PTGR1, PTGS2, PTPRCAP, PTPRJ, PUM3, PUS10, PYCARD, QPCT, RAB8B, RALGDS, RANBP2, RAPGEF2, RASGEF1B, RBBP6, RBL2, RBM10, RBM19, RBM27, RBPJ, REC8, REEP1, REL, RELB, RELL1, REPS1, REV3L, REXO1, RGS1, RHOB, RHPN2, RIT1, RLF, RLIM, RND3, RNF6, RPA3, RPIA, RPL36AL, RRP1, RRP12, RSF1, RSRC2, RSRP1, RTN3, RUBCNL, RUNX3, RYBP, S100A11, S100A12, S100A8, SAFB, SAFB2, SAMD9, SAMSN1, SART1, SBNO2, SCAND1, SDAD1, SDF2, SDHC, SDHD, SEC24A, SEC24B, SEMA3C, SEMA4D, SEMA7A, SENP1, SESN3, SETX, SF3B3, SFSWAP, SFXN3, SGK1, SIK1, SIK3, SIPA1L1, SIRT1, SLAMF7, SLC16A6, SLC19A2, SLC25A25, SLC25A33, SLC25A51, SLC35D1, SLC35G1, SLC46A1, SLC50A1, SLC71A1, SLC9A6, SMARCA5, SMCR8, SMIM26, SNAPC1, SNIP1, SNRPE, SNX30, SNX5, SOCS3, SPART, SPMIP2, SPN, SQLE, SRGAP1, SRPRB, SRSF12, SSR3, STIP1, STK17B, STX11, SUB1, SUCO, SUPT6H, SYNRG, SYTL2, TAGAP, TAGLN, TAP1, TBC1D9, TCERG1, TCN1, TCP1, TCP11L2, TENT5C, TFIP11, TGFBR1, THBS1, THBS2, THUMPD2, TIMM22, TIMP1, TIPARP, TLR4, TM2D3, TMED7, TMED9, TMEM187, TMEM205, TMEM225B, TMEM50B, TMEM59, TMEM60, TMEM70, TMEM86A, TMEM92, TMOD4, TMT1A, TNF, TNFAIP3, TNFAIP6, TNFSF13, TNIP1, TNKS, TOB2, TOP1, TOR1AIP2, TOR3A, TP53INP1, TRA2B, TRAF2, TRAF3, TRAF5, TRAM2, TRIB1, TRIM21, TRIM26, TRIO, TRIP11, TRPM7, TSC1, TSTD3P, TULP4, UBA2, UBC, UBE2V1, UBE2W, UBR2, UBR4, UGCG, UQCR10, USP15, USP37, USP42, USP46, USP6NL, UTP14A, UTP15, UTP20, UVRAG, VAMP2, VARS1, VAV3, VCAM1, VEGFA, VKORC1L1, VMA21, VPS25, WDR33, WDR4, WDR45, XAB2, XPO1, YTHDC1, ZBED1, ZBP1, ZBTB1, ZBTB11, ZBTB2, ZBTB24, ZBTB35, ZC3H12A, ZC3H12C, ZC3H12D, ZCCHC7, ZFAND2A, ZFAND5, ZFP2, ZFP36, ZFX, ZHX2, ZNF114, ZNF200, ZNF473, ZNF598, ZNFX1

Column: Table_3.XLSX-YC-2020_vs_NC_38h-Gene_SYMBOL
Caption: trend at 38 hpi. Up-regulated DEGs accounted for a more significant proportion (Figure 2B; **Supplementary Table 3**)  Click here for additional data file
Genes (635): ABCB10, ABCC5, ABCG1, ABCG2, ACADL, ACKR4, ACO1, ADAM10, ADGRE1, ADM, AHNAK, AKR1B1, AKTIP, ALCAM, ALDH2, AMPD3, AMZ2, ANGPTL4, ANKRD1, ANLN, ANXA6, ANXA8, AREG, ARG1, ARL5A, ARRB1, ARRDC3, ARSG, ARX, ASAH1, ASF1B, ASNS, ATAD2, ATAD3A, ATF3, ATP6V1G3, ATRN, AURKB, BAG3, BHLHE40, BIN1, BIRC2, BIRC5, BLTP3B, BMF, BMS1, BRI3BP, BST2, BTG3, BUB1B, C1QA, C1QC, C3, C5AR1, CALD1, CALHM2, CAPN3, CARMIL1, CASP1, CASP14, CASS4, CCL2, CCL22, CCL24, CCL3L1, CCL4, CCL5, CCL8, CCN1, CCN2, CCNB1, CCNB2, CCND1, CCNG1, CCRL2, CD163, CD38, CD40, CD55, CD58, CD59, CD68, CD72, CDC42BPA, CDC45, CDH1, CDK1, CEBPD, CEBPZ, CENPE, CENPN, CENPU, CHD1, CHD2, CHORDC1, CHRNA9, CKAP2, CKS2, CLASRP, CLEC7A, CNN3, CNNM3, COL17A1, COLEC12, CORO1B, COXFA4L3, CPM, CPPED1, CPSF6, CREB3L2, CREG1, CRTAP, CSF1, CSRNP1, CTPS1, CTSA, CTSC, CTSV, CTTN, CTTNBP2NL, CXCL10, CXCL2, CXCL8, CXCR2, CYBA, CYBB, CYBRD1, CYLD, CYP2D6, CYP4V2, CYP7A1, DAPK1, DBF4, DCSTAMP, DCUN1D3, DDIT4, DDX39A, DDX56, DECR1, DECR2, DHFR, DHRS7, DHRS9, DKC1, DKKL1, DLGAP5, DNAI3, DNAJA4, DNAJB1, DNAJB4, DOCK4, DRAM2, DSTN, DUSP1, DUSP16, DUSP2, DUSP5, DUT, DYNLT3, E2F1, E2F2, E2F8, EBI3, EDDM3B, EDN1, EGR1, EHD1, EIF5A2, ELAC2, ELL, ELOVL5, EMG1, ENPP1, ENPP4, ENTPD1, EOGT, EPB41L2, EPB41L3, EPCAM, EPHX3, EPS15, ERAP2, EREG, ESF1, ETS1, EVI2B, EXOSC5, EZH1, EZH2, F3, FADS3, FAM111A, FAM149A, FAM43A, FAM8A1, FASTKD4, FBP1, FBXO32, FCAR, FCER1G, FCGR1A, FCN1, FCN2, FDCSP, FDFT1, FFAR2, FJX1, FKBP4, FLNB, FN1, FOS, FOSB, FOSL2, FUCA1, G0S2, GABRP, GADD45A, GADD45B, GADD45G, GALM, GAPT, GHSR, GIMAP4, GIMAP7, GIMAP8, GINM1, GINS4, GJA1, GLG1, GLMP, GMNN, GNL2, GNL3, GPBP1, GPM6B, GPNMB, GPR34, GPR82, GPR84, GPX1, GRK5, GRN, GTF3C6, GTSE1, H1-2, H1-4, H2AC20, HBEGF, HES1, HEXB, HLA-DRA, HMGA1, HMGCR, HMMR, HNMT, HOOK2, HSP90AA1, HSPA4, HSPA6, HSPA8, HSPB6, HSPD1, HSPH1, IDI1, IDO1, IER3, IFI30, IFIH1, IFIT2, IFNB1, IFRD1, IGSF6, IL1A, IL1B, IL27, IL27RA, INHBA, ISG15, ITGA2, ITGA4, ITGB5, ITM2B, ITPRIPL2, ITSN1, JAG1, JUNB, KAT2B, KCTD12, KDM6A, KIF11, KIF15, KIF20A, KIF22, KIF23, KIF3C, KLF10, KLF11, KLF13, KLF3, KLF4, KLF9, KMO, KRT7, KRT8, LAMB1, LAMC2, LAPTM5, LEPROT, LGALS8, LIPA, LIPG, LITAF, LNPEP, LPL, LSR, LTA4H, LY9, MAD2L1, MAF, MAFF, MAGED1, MAMDC2, MAP3K8, MARCHF1, MARCKSL1, MARCO, MARVELD1, MAT2B, MCCC2, MCM2, MCM3, MCM5, MCM7, MCOLN3, MEF2C, MET, MGME1, MID1IP1, MKI67, MMP25, MRC1, MRPL34, MSR1, MT1A, MTFR2, MXD3, MYBL2, MYBPC3, MYC, MYL9, MYLIP, MYO6, NAAA, NAGK, NCAPD2, NCAPH, NCKAP1, NDC80, NEIL3, NFIL3, NFKB1, NFKB2, NFKBIA, NFKBIB, NFKBID, NFKBIZ, NIBAN2, NIPSNAP3A, NKG7, NOCT, NOD2, NOLC1, NOP2, NOP56, NOP58, NPC2, NPM3, NR4A1, NR4A3, NRP1, NT5C2, NTMT1, NUF2, NUP210, NVL, NXPE3, ODC1, OGFRL1, OS9, OSER1, OTULINL, P2RX7, P2RY1, P2RY11, P4HA2, PADI2, PAK1IP1, PAMR1, PAPSS2, PAQR8, PARP4, PARVB, PAWR, PBK, PCLAF, PCMTD1, PDCD1LG2, PDE4B, PDGFC, PDPN, PEAK1, PECR, PER1, PEX19, PHACTR1, PHLDA2, PIK3IP1, PIK3R1, PLAC9, PLD1, PLD4, PLIN2, PLK2, PLK3, PLS3, PLTP, PLXDC2, PLXNB2, PLXNC1, PMAIP1, PMEPA1, PNP, PPARG, PPID, PPIF, PPP1R12C, PPP1R14A, PPP1R15A, PPT1, PRDM1, PRPS2, PTGES, PTGS2, PTPRJ, PTPRK, PTTG1, PTTG1IP, PYCARD, RAB27A, RACGAP1, RAI14, RALGDS, RASAL3, RASGEF1B, RASGRP1, RBL1, RBL2, RBM10, REEP5, RELB, RELL1, REXO4, RGS1, RIT1, RNASE4, RND3, RPL37A, RPS12, RRAS2, RRM2, RRP1, RRP12, RSAD2, RSRC2, RTP4, RUBCNL, S100A4, SAMSN1, SBF2, SCD, SCIMP, SCP2, SCPEP1, SDC2, SDC4, SDCBP, SELENOP, SEMA3C, SERPINB2, SERPINB9, SERPINE1, SERPINE2, SERPING1, SERTAD2, SESN3, SFXN3, SGK1, SGPP1, SH3BGRL, SHCBP1, SHISA5, SIK1, SIK3, SKA1, SLAMF6, SLAMF7, SLAMF8, SLC12A2, SLC16A3, SLC17A5, SLC17A9, SLC25A25, SLC26A2, SLC27A6, SLC2A12, SLC30A4, SLC31A1, SLC31A2, SLC38A1, SLC46A1, SLC5A6, SLC7A5, SLC7A7, SLC8A1, SLCO2B1, SMAP2, SMPDL3A, SNX25, SNX30, SNX5, SOCS3, SOD2, SPART, SQLE, SRSF12, ST3GAL6, STARD3NL, STAT1, STEAP3, STIP1, STMN1, STX11, SULF1, SURF2, TAGAP, TAGLN, TANC2, TBC1D2B, TBXAS1, TCEA3, TCF19, TCF7L1, TCIM, TCN1, TCP1, TCP11L2, TENT5A, TES, TFIP11, TGFBI, THBS1, THY1, TICAM1, TIMP1, TIPARP, TK1, TLR8, TM4SF1, TMEM106A, TMEM140, TMEM141, TMEM225B, TMEM35B, TMEM50B, TMEM59, TMEM70, TMSB15B, TNF, TNFAIP3, TNFAIP6, TNFRSF1B, TNFRSF6B, TNFSF13, TNFSF13B, TNIK, TOB2, TOP2A, TP53INP1, TPCN1, TPD52, TPM1, TPM2, TPP1, TPX2, TRAF2, TRAF3, TRAF5, TRAM2, TRIB1, TRIB3, TTK, UBASH3B, UBC, UBD, UBE2C, UBE2T, UCP3, UHRF1, UPP1, USP46, VARS1, VCL, VEGFA, VKORC1L1, VMA21, VNN2, VSIG4, VWA5A, WBP1L, WDR74, XDH, YTHDC1, ZBTB2, ZC3H12A, ZC3H12C, ZC3H12D, ZCCHC2, ZDHHC3, ZEB2, ZFAND2A, ZFYVE16, ZGPAT, ZNF322, ZNF367, ZNF473
